Paper: PMC8126684
Source: Rummagene, which extracts columns of genes from supplementary tables. Genes are given as human symbols even where the study used another organism, and not in the table's order.

Column: fendo-12-680609.nxml--Syndrome; fendo-12-680609.nxml--Mutated_gene
Caption: Depending on the SDHx subunit that is mutated, PGL syndromes have different characteristics (**Table 1**)  Characteristics of SDH-deficient pheochromocytoma and paragangliomaPGL1PGL2PGL3PGL4PGL5Carney triad
Genes (5): SDHC SDHAF2 SDHA SDHB SDHD
